Paper: PMC11129143
Gene lists read by software from the paper's tables and supplementary files (Rummagene). Names were converted to human gene symbols, whatever the organism studied; row order is not kept.

Column: am4c03453.nxml-Table_1-primer
Genes (20): BGLAP, MCAM, FGFR1, VWF, CDH5, CDH1, VEGFA, PECAM1, CDKN1A, FGF9, NRP1, SOX2, CD34, EPCAM, SPP1, EZH2, CXCL8, KRT5, AKR1B10, COL1A1
